Gene lists read by software from the paper's tables and supplementary files (Rummagene). Names were converted to human gene symbols, whatever the organism studied; row order is not kept.

Genes (13): AGTR1, ALAD, BSPRY, CAPZB, EVX1, GBE1, IFT56, MAGI2, PEPD, PTPN2, RGS5, SRGAP3, THSD7A
Column: Table_1.XLSX-Sheet1-Unnamed_8
Caption: and genotype of the SNPs (Warrington et al., 2015). The details were shown in **Supplementary Table 1**  Click here for additional data file

Paper: PMC9353516
